Paper: PMC11782798
Source: Rummagene, which extracts columns of genes from supplementary tables. Genes are given as human symbols even where the study used another organism, and not in the table's order.

Column: main.nxml-Table_3-Gene
Genes (8): ATP1A1, CAT, MUC2, SLC15A1, SLC22A5, SLC6A19, SOD1, SOD2
